Paper: PMC9620839
Source: Rummagene, which extracts columns of genes from supplementary tables. Genes are given as human symbols even where the study used another organism, and not in the table's order.

Column: dddt-16-3739.nxml--Targets
Caption: STAT3, IL1B, IL6, IL2, AKT1, IL4, ICAM1 and CCND1 were screened as key targets (**Table 14**)  The Potential Hub ProteinsSTAT3IL1BIL6IL2AKT1IL4ICAM1CCND1
Genes (8): AKT1, CCND1, ICAM1, IL1B, IL2, IL4, IL6, STAT3
